Paper: PMC12477052
Source: Rummagene, which extracts columns of genes from supplementary tables. Genes are given as human symbols even where the study used another organism, and not in the table's order.

Column: 41388_2025_3512_MOESM1_ESM.xlsx-Final-Unnamed_2
Genes (2426): AAK1 AASDHPPT ABCD3 ABCF1 ABCF2 ABCF3 ABI1 ABL2 ABLIM1 ABRAXAS1 ABRAXAS2 ACADSB ACAT1 ACAT2 ACIN1 ACOT2 ACTB ACTC1 ACTG1 ACTL6A ACTMAP ACTN4 ACTR2 ACTR3 ADAR ADD1 ADNP AFAP1 AFDN AFF1 AFF4 AFG3L2 AFTPH AGAP1 AGAP3 AGFG1 AGO2 AHCTF1 AHCYL1 AHNAK AHSA1 AIF1L AIFM1 AIMP1 AIMP2 AIP AKAP1 AKAP13 AKAP17A AKAP8 ALDH18A1 ALDH1A2 ALG13 ALKBH2 ALKBH3 ALX4 ALYREF AMER1 AMOT AMOTL1 AMPD2 ANAPC16 ANK3 ANKHD1 ANKLE2 ANKRD11 ANKRD12 ANKRD17 ANKRD26 ANLN ANXA1 ANXA2 ANXA6 AP1B1 AP1G1 AP1M1 AP2A1 AP2A2 AP2B1 AP2M1 AP3B1 AP3D1 AP3S1 APBB1 APC API5 APRT ARCN1 ARF1 ARF4 ARF5 ARF6 ARFGAP1 ARFGAP2 ARFGAP3 ARGLU1 ARHGAP1 ARHGAP10 ARHGAP12 ARHGAP17 ARHGAP21 ARHGAP29 ARHGAP35 ARHGAP42 ARHGDIA ARHGEF16 ARHGEF18 ARHGEF2 ARHGEF6 ARHGEF7 ARID1A ARID2 ARL1 ARL15 ARL2 ARL3 ARMC9 ARPC2 ARPC3 ARPC4-TTLL3 ARPC5 ARPC5L ARPIN-AP3S2 AS3MT ASAP1 ASAP2 ASCC1 ASCC2 ASCC3 ASH2L ASPSCR1 ASRGL1 ATAD1 ATAD3A ATAD5 ATG4C ATP1A1 ATP2A2 ATP5F1A ATP5F1B ATP5F1C ATP5MF ATP5MG ATP5PB ATP5PD ATP5PO ATP6V1A ATRX ATXN10 ATXN2 ATXN2L ATXN7L3 AUNIP AUP1 AURKB AVEN AXIN1 B9D1 BABAM2 BACC1 BAG2 BAG3 BAIAP2 BAIAP2L1 BARD1 BAZ1B BAZ2A BAZ2B BBX BCAP31 BCAR1 BCAS2 BCAS3 BCCIP BCLAF1 BCOR BCR BEND3 BET1 BICD2 BICRA BIN3 BIRC5 BLM BLOC1S1 BLOC1S2 BMP2K BOD1L1 BORCS6 BPHL BPTF BRCA1 BRCC3 BRD1 BRD2 BRD4 BRD7 BRD9 BRIX1 BRK1 BTF3 BUB1B BUB3 BUD13 BYSL BZW2 C11orf58 C11orf98 C1QBP C1orf198 C1orf35 C1orf52 C6orf132 C9orf78 CAAP1 CAB39 CACUL1 CACYBP CALD1 CALM2 CAMLG CAMSAP1 CAMSAP2 CAMSAP3 CAND1 CAPN1 CAPNS1 CAPRIN1 CAPZA1 CAPZA2 CAPZB CARS1 CASKIN2 CASP3 CBL CBLB CBX1 CBX2 CBX3 CBX5 CBX8 CC2D1A CCAR1 CCAR2 CCDC102A CCDC120 CCDC124 CCDC137 CCDC138 CCDC14 CCDC18 CCDC34 CCDC43 CCDC47 CCDC50 CCDC59 CCDC6 CCDC71L CCDC77 CCDC85B CCDC85C CCDC88A CCDC92 CCDC97 CCHCR1 CCNB1 CCNB2 CCNH CCNK CCNT1 CCT2 CCT3 CCT4 CCT5 CCT6A CCT7 CCT8 CD2AP CD2BP2 CDC123 CDC25C CDC37 CDC37L1 CDC42 CDC42EP1 CDC5L CDC73 CDCA2 CDCA3 CDCA5 CDCA7L CDCA8 CDK1 CDK11B CDK12 CDK13 CDK16 CDK2 CDK5 CDK7 CDK9 CDKAL1 CDKN2A CDKN2AIP CDV3 CDYL CEBPZ CELF2 CENPC CENPE CENPF CENPH CENPU CENPV CEP112 CEP120 CEP128 CEP131 CEP135 CEP164 CEP170 CEP170B CEP192 CEP20 CEP350 CEP41 CEP43 CEP55 CEP57 CEP63 CEP72 CEP85 CEP85L CEP95 CEP97 CETN2 CFAP20 CFAP298 CFAP36 CFAP410 CFAP97 CFDP1 CFL1 CFL2 CGN CHAC2 CHAF1A CHAMP1 CHD4 CHD6 CHD7 CHERP CHLSN CHMP1A CHMP2B CHMP4B CHMP4C CHMP5 CHMP7 CHORDC1 CHP1 CHTOP CIAO3 CIAPIN1 CIP2A CISD1 CISD2 CKAP2 CKAP2L CKAP4 CKAP5 CKB CLASP2 CLASRP CLIC1 CLIC4 CLINT1 CLNS1A CLPB CLPX CLSPN CMTR1 CNDP2 CNKSR3 CNN2 CNN3 CNOT1 CNOT10 CNOT11 CNOT12 CNOT2 CNOT3 CNOT4 CNOT7 CNOT8 CNOT9 COBL COBLL1 COIL COMMD1 COMMD10 COMMD3-BMI1 COMMD4 COMMD8 COPB1 COPG1 COPRS COPS8 COPZ1 COQ5 COQ8A CORO1B CORO1C CORO7 COXFA4 CPAP CPSF1 CPSF2 CPSF4 CPSF6 CPSF7 CPVL CRACD CRCP CRKL CROCC CRTC3 CSDE1 CSE1L CSK CSNK1A1 CSNK1D CSNK2A1 CSNK2A2 CSNK2B CSPP1 CSRP1 CSRP2 CSTF2 CSTF3 CSTPP1 CTBP1 CTBP2 CTNNA1 CTNNB1 CTNND1 CTPS1 CTR9 CTTN CTTNBP2NL CUEDC2 CUL1 CUL4B CUL5 CWC15 CWC22 CWC25 CWC27 CWF19L2 CXADR CYCS CYFIP2 CYLD CYTH1 DAB2 DACH1 DAP3 DAPK3 DARS1 DBN1 DBNL DCAF7 DCLK1 DCLRE1A DCP1B DCTN2 DCTN4 DCUN1D5 DDB1 DDOST DDRGK1 DDT DDX1 DDX10 DDX17 DDX18 DDX20 DDX21 DDX23 DDX24 DDX27 DDX39B DDX3X DDX41 DDX42 DDX46 DDX47 DDX5 DDX50 DDX52 DDX56 DDX6 DEK DENR DEPDC7 DFFA DHX15 DHX30 DHX33 DHX35 DHX38 DHX57 DHX9 DIAPH3 DIDO1 DKC1 DLG1 DLG5 DLGAP5 DMAP1 DMD DMTN DNAAF10 DNAAF2 DNAJA1 DNAJA2 DNAJA3 DNAJB1 DNAJB12 DNAJB6 DNAJC1 DNAJC11 DNAJC12 DNAJC17 DNAJC21 DNAJC7 DNAJC9 DNM1L DNM2 DNMBP DNTTIP2 DOCK7 DOK1 DOT1L DPF2 DPM1 DPYSL2 DPYSL3 DPYSL5 DRC4 DRG1 DSC2 DSG1 DSG2 DSP DST DSTN DTD1 DTNA DTYMK DUS1L DUSP3 DVL1 DVL2 DVL3 DYNC1H1 DYNC1LI2 DYNLL1 DYRK1A E2F6 EBNA1BP2 ECD ECHDC1 EDC3 EDF1 EEF1A1 EEF1D EEF1E1 EEF1G EEF2 EFHD1 EFHD2 EFNB1 EFTUD2 EGLN1 EHBP1 EHD1 EHMT1 EHMT2 EIF2A EIF2AK2 EIF2B1 EIF2B2 EIF2B4 EIF2D EIF2S1 EIF2S2 EIF2S3 EIF3A EIF3B EIF3C EIF3D EIF3E EIF3F EIF3G EIF3I EIF3J EIF3K EIF3L EIF3M EIF4A1 EIF4A3 EIF4B EIF4E EIF4E2 EIF4ENIF1 EIF4G1 EIF4G2 EIF4G3 EIF4H EIF5 EIF5A EIF5B EIF6 ELAVL1 ELOA ELOB ELOC ELP4 ELP5 EMC1 EMC3 EMD EME1 EML4 EMSY ENAH ENO1 ENSA ENTR1 EP400 EPB41 EPB41L2 EPB41L3 EPB41L5 EPN1 EPN2 EPRS1 EPS15 EPS15L1 EPS8 ERBIN ERC1 ERCC6L ERH ERICH1 ERRFI1 ESF1 ESS2 ESYT1 ESYT2 ETF1 ETFA EVPL EWSR1 EXD2 EXOC1 EXOC2 EXOC3 EXOC4 EXOSC1 EXOSC10 EXOSC2 EXOSC3 EXOSC4 EXOSC5 EXOSC6 EXOSC7 EXOSC8 EZR FABP5 FAM110B FAM184A FAM193A FAM193B FAM221A FAM50A FAM91A1 FARSA FARSB FASN FAU FBF1 FBL FBLIM1 FBRS FBXO5 FCHO2 FCHSD2 FDXR FECH FEN1 FGD1 FGD4 FHL1 FHOD1 FIBP FIP1L1 FKBP3 FLNA FLNB FLOT2 FLYWCH2 FNBP1 FNBP1L FOXK1 FOXO3 FRG1 FSAF1 FTSJ3 FUBP1 FUBP3 FUS FXR1 FXR2 G3BP1 G3BP2 G6PD GAB1 GANAB GAPDH GAR1 GARRE1 GART GAS2L3 GATA4 GATAD2A GATAD2B GCN1 GEMIN2 GEMIN4 GEMIN5 GEMIN7 GEN1 GFPT1 GGA1 GGA3 GIGYF1 GIGYF2 GINS4 GIT1 GIT2 GJA1 GKAP1 GLCCI1 GLMN GLO1 GLOD4 GLRX3 GLUL GLYR1 GMNN GMPS GNAS GNL1 GNL2 GNL3 GNL3L GOLGA4 GOLGA5 GOLPH3 GOPC GOSR1 GPALPP1 GPATCH1 GPATCH11 GPATCH4 GPBP1 GPBP1L1 GPKOW GPN1 GPRASP2 GPS1 GPS2 GRK2 GRSF1 GRWD1 GSE1 GSK3A GSPT1 GSTK1 GSTO1 GTF2A1 GTF2B GTF2E2 GTF2F1 GTF2F2 GTF2H4 GTF2I GTF3A GTF3C2 GTF3C5 GTPBP1 GTPBP4 GTSE1 H1-0 H1-10 H1-2 H1-3 H1-4 H2AC18 H2AX H2AZ2 H2BC15 H2BC21 H3-7 H3C1 H4C1 HACD3 HADHB HARS1 HAT1 HAUS1 HAUS2 HAUS3 HAUS4 HAUS5 HAUS6 HAUS7 HAUS8 HAX1 HBS1L HCFC1 HDAC1 HDAC2 HDGF HDLBP HECTD1 HELLS HELZ HEXIM1 HGS HINT1 HIP1R HIVEP2 HJURP HK1 HLA-C HLCS HMBS HMCES HMGB1 HMGCS1 HMGXB4 HMMR HNRNPA0 HNRNPA1 HNRNPA2B1 HNRNPA3 HNRNPAB HNRNPC HNRNPD HNRNPDL HNRNPF HNRNPH1 HNRNPH2 HNRNPH3 HNRNPK HNRNPL HNRNPM HNRNPR HNRNPU HNRNPUL1 HOMER1 HOOK1 HOOK3 HOXB9 HP1BP3 HROB HS1BP3 HSD17B10 HSD17B12 HSD17B4 HSP90AA1 HSP90AB1 HSPA14 HSPA1B HSPA5 HSPA6 HSPA8 HSPA9 HSPD1 HSPE1-MOB4 HSPH1 IARS1 IDH2 IDH3B IDI1 IFFO2 IFI16 IFIT5 IFT20 IFT27 IFT54 IGBP1 IGF2BP1 IGF2BP3 IK IKBKG ILF2 ILF3 ILK ILKAP IMP4 INCENP INTS10 INTS13 INTS14 IP6K1 IPMK IPO4 IPO5 IPO7 IPO8 IQGAP1 IQGAP3 IRAK1 IRAK4 IRF2BP1 IRF2BP2 IRS4 IST1 ISY1 ITGB1 ITSN2 IWS1 JAM3 JCAD JPH1 JPT1 JUN JUP KANK2 KARS1 KAT7 KATNA1 KATNAL1 KCTD3 KDM1A KDM1B KDM2B KDM3B KDM5A KHDC4 KHDRBS1 KHNYN KHSRP KIAA0753 KIAA1143 KIAA1191 KIAA1671 KIF11 KIF14 KIF18B KIF1B KIF22 KIF23 KIF2A KIF2C KIF3A KIF4A KIF5B KIF7 KIFC1 KIN KIRREL1 KLC1 KMT2A KNOP1 KNSTRN KPNA1 KPNA2 KPNA3 KPNA6 KPNB1 KPRP KRI1 KRT18 KTN1 L3MBTL3 LAMB2 LAMTOR1 LAMTOR2 LAMTOR3 LAMTOR4 LAMTOR5 LARP1 LARP1B LARP4 LARP4B LARP7 LARS1 LAS1L LASP1 LBR LCA5 LDHA LDHB LEMD3 LENG8 LEO1 LIAT1 LIMA1 LIMCH1 LIMD1 LIMD2 LIN54 LIN7C LLPH LMCD1 LMNA LMNB1 LMO7 LONP1 LPCAT1 LPP LRCH1 LRCH2 LRRC40 LRRC47 LRRC59 LRRFIP1 LSG1 LSM12 LSM14A LSM14B LSM2 LSM3 LSM4 LSM5 LTV1 LUZP1 LYAR LYPLA2 LYPLAL1 LYSMD1 LYSMD2 LZIC LZTS2 LZTS3 MACF1 MACO1 MACROH2A1 MAGED1 MAGED2 MAGI1 MAGI3 MAGOHB MAP1A MAP1B MAP2K2 MAP2K4 MAP3K7 MAP4 MAP7 MAP7D1 MAP7D3 MAPRE1 MAPRE2 MAPT MARK2 MARK3 MATR3 MAVS MAX MAZ MB21D2 MBD2 MBD3 MBNL2 MBTD1 MCC MCCC1 MCCC2 MCM10 MCM2 MCM3 MCM3AP MCM4 MCM6 MCM7 MCMBP MCRIP1 MCTS1 MDC1 MDK MDN1 MEAF6 MECOM MECP2 MED1 MED11 MED14 MED15 MED17 MED18 MED19 MED20 MED22 MED26 MED27 MED28 MED30 MED31 MED4 MED6 MED8 MEF2D MEIOC MEPCE METAP2 METTL2B MEX3A MFAP1 MFF MGA MIB1 MICALL1 MICOS13 MID1 MID1IP1 MIOS MIS18A MKI67 MLH1 MLLT1 MLLT10 MLLT11 MLLT3 MMGT1 MNAT1 MOB1A MOB3A MOCS2 MPDZ MPHOSPH10 MPHOSPH6 MPHOSPH8 MPHOSPH9 MPP1 MPRIP MRE11 MRPL14 MRPL16 MRPL36 MRPL38 MRPS12 MRPS21 MRPS5 MRTO4 MSH2 MSH6 MSL1 MSL3 MSN MSRB3 MSTO1 MTA1 MTA2 MTDH MTFR1 MTFR1L MTHFD1 MTHFD1L MTMR12 MTMR9 MTREX MTRR MTSS2 MUS81 MVB12A MYBBP1A MYH10 MYH9 MYL12A MYL6 MYL6B MYO18A MYO1B MYO1D MYO1E MYO6 MZT2B N4BP1 N4BP2 NAA10 NAA15 NAA30 NAA35 NAA38 NAA40 NAB1 NACA NACC1 NAMPT NAP1L1 NAP1L4 NAPG NARS1 NAT10 NAV1 NBN NCAPG NCAPH NCBP3 NCK1 NCK2 NCKAP1 NCLN NCOA7 NCOR1 NDC80 NDE1 NDRG1 NDRG3 NDUFA13 NDUFA8 NDUFA9 NDUFS1 NDUFS3 NDUFS8 NEBL NECAP2 NECTIN2 NEDD1 NEDD4L NEFL NEFM NEK7 NELFA NELFE NEXN NF2 NFATC1 NFIA NFIB NFIX NFKBIE NFRKB NHERF1 NHP2 NHSL1 NHSL3 NIBAN2 NIFK NIP7 NIPBL NKAP NKRF NKTR NME1 NME1-NME2 NME7 NMT1 NOB1 NOC2L NOC3L NOL6 NOLC1 NONO NOP10 NOP2 NOP53 NOP56 NOP58 NOPCHAP1 NOSIP NOTCH2 NOTCH3 NPAT NPLOC4 NPM1 NPM3 NR3C1 NRBF2 NSA2 NSD1 NSD2 NSD3 NSF NSFL1C NSRP1 NSUN2 NT5DC2 NTN1 NTPCR NUBP2 NUCLEOLIN NUDC NUDCD2 NUDCD3 NUDT12 NUDT21 NUDT5 NUDT9 NUF2 NUFIP1 NUFIP2 NUMA1 NUMB NUMBL NUP107 NUP153 NUP214 NUP35 NUP42 NUP43 NUP50 NUP54 NUP62 NUP85 NUP88 NUP93 NUP98 NUSAP1 NVL NXF1 NXT1 OAT OBI1 OCIAD1 OCLN OCRL ODF2 OFD1 OGT OLA1 OPHN1 ORC2 ORC3 ORC5 OSCP1 OTUD3 OTUD7B OXSR1 P4HA1 PABPC1 PABPC4 PABPN1 PACSIN2 PAF1 PAICS PAIP1 PAK1 PAK2 PAK4 PALLD PALM2AKAP2 PALS1 PARD3 PARD3B PARG PARK7 PARP1 PARVA PATJ PATL1 PAWR PAXBP1 PBK PBRM1 PC PCBP1 PCBP2 PCF11 PCGF1 PCGF6 PCID2 PCM1 PCMT1 PCNA PCNP PDAP1 PDCD2 PDCD2L PDCD4 PDCD5 PDCD6 PDCD6IP PDCD7 PDCL3 PDK3 PDLIM1 PDLIM3 PDLIM5 PDLIM7 PDRG1 PDS5A PDS5B PDXDC1 PDZD11 PEA15 PEAK1 PEBP1 PEG10 PELO PES1 PEX11B PEX14 PEX19 PEX5 PFDN1 PFDN2 PFDN4 PFDN5 PFDN6 PGAM1 PGAM5 PGD PHACTR4 PHAF1 PHAX PHB1 PHB2 PHC2 PHF10 PHF2 PHF20L1 PHF21A PHF23 PHF3 PHF5A PHF6 PHF8 PHGDH PHLDB2 PHRF1 PIAS2 PIBF1 PICALM PIH1D1 PIK3C2A PIK3R1 PINX1 PIP PIP4K2A PIP4K2B PIP4K2C PJA1 PKM PKMYT1 PKN1 PKN2 PKP2 PKP3 PKP4 PLEC PLEKHA1 PLEKHA5 PLEKHA7 PLEKHG1 PLEKHJ1 PLIN3 PLRG1 PLS3 PML PMS1 PNN PNO1 PNP POC5 POGZ POLA2 POLD2 POLD3 POLDIP2 POLDIP3 POLR1A POLR1B POLR1C POLR1D POLR1E POLR1F POLR1G POLR1H POLR2A POLR2B POLR2C POLR2E POLR2G POLR2H POLR2I POLR2J3 POLR2L POLR2M POLR3C POLR3F POM121C POP1 POP7 PPA1 PPAT PPFIA1 PPHLN1 PPIA PPIB PPID PPIE PPIH PPIL1 PPIL2 PPIL3 PPIL4 PPM1G PPME1 PPP1CA PPP1CB PPP1CC PPP1R10 PPP1R12A PPP1R12C PPP1R13B PPP1R13L PPP1R15B PPP1R18 PPP1R2 PPP1R35 PPP1R7 PPP1R9A PPP1R9B PPP2CA PPP2R1A PPP2R3C PPP2R5D PPP3CA PPP3R1 PPP4C PPP4R2 PPP4R3A PPP6C PPP6R3 PQBP1 PRAG1 PRC1 PRCC PRDX1 PRDX2 PRDX6 PRIM1 PRIM2 PRKAG1 PRKDC PRMT5 PROSER2 PRP4K PRPF18 PRPF19 PRPF3 PRPF31 PRPF38A PRPF4 PRPF40A PRPF6 PRPF8 PRPS1 PRPS2 PRR11 PRR12 PRRC2A PRRC2B PRRC2C PSIP1 PSMA4 PSMA7 PSMB4 PSMC1 PSMC3 PSMC5 PSMC6 PSMD10 PSMD11 PSMD14 PSMD2 PSMD3 PSMD6 PSMD8 PSMD9 PSME1 PSME3 PSME3IP1 PSMG2 PSPC1 PSRC1 PSTPIP2 PTAR1 PTBP1 PTGES3 PTPMT1 PTPN1 PTPN11 PTPN12 PUF60 PUS1 PUS7 PXN PYGB PYGL PYM1 QKI QRICH1 RAB11A RAB11FIP1 RAB11FIP2 RAB11FIP5 RAB21 RAB27A RAB27B RAB5C RAB6B RAB8A RABGGTB RABL6 RACGAP1 RACK1 RAD50 RAD51AP1 RAD51C RAE1 RAI14 RALBP1 RALGAPA1 RALGAPB RALY RAMACL RAN RANBP1 RANBP2 RANBP9 RANGAP1 RAPGEF6 RAPH1 RARS1 RASSF7 RASSF8 RAVER1 RAVER2 RBBP4 RBBP5 RBBP6 RBBP7 RBM10 RBM12 RBM12B RBM14 RBM15 RBM15B RBM17 RBM22 RBM23 RBM25 RBM26 RBM27 RBM28 RBM33 RBM34 RBM39 RBM4 RBM41 RBM5 RBM6 RBM8A RBMX RBMX2 RBX1 RC3H1 RCL1 RDX REPS1 REXO4 RFC1 RFC2 RFC3 RFC4 RFC5 RFLNB RHEB RIDA RIF1 RING1 RIOK1 RIOK3 RIPK1 RNASEH2A RNASEH2B RNASEH2C RNF10 RNF113A RNF114 RNF169 RNF2 RNF20 RNF214 RNF25 RNF40 RNF7 RNGTT RNMT RNPC3 RNPS1 ROBO1 ROCK1 ROCK2 ROR1 RP9 RPA1 RPA2 RPA3 RPAIN RPAP2 RPAP3 RPGRIP1L RPL10 RPL10A RPL11 RPL12 RPL13 RPL13A RPL14 RPL15 RPL17 RPL18 RPL18A RPL19 RPL21 RPL22 RPL23 RPL23A RPL24 RPL26 RPL27 RPL27A RPL28 RPL29 RPL3 RPL30 RPL31 RPL32 RPL34 RPL35 RPL35A RPL36 RPL36A RPL36AL RPL37 RPL37A RPL38 RPL4 RPL5 RPL6 RPL7 RPL7A RPL7L1 RPL8 RPL9 RPLP0 RPLP1 RPLP2 RPN1 RPP14 RPP25L RPP30 RPP38 RPP40 RPRD1B RPRD2 RPS10 RPS11 RPS12 RPS13 RPS14 RPS15 RPS15A RPS16 RPS17 RPS18 RPS19 RPS2 RPS20 RPS23 RPS24 RPS26 RPS27 RPS27A RPS3 RPS3A RPS4X RPS5 RPS6 RPS6KA1 RPS6KA3 RPS6KB1 RPS7 RPS8 RPS9 RPSA RRBP1 RRM2 RRP15 RRP1B RRP36 RRP7A RSBN1 RSBN1L RSL1D1 RSRC1 RSU1 RTCB RTF1 RTRAF RUFY1 RUVBL1 RUVBL2 S100A11 S100A8 S100A9 SACK1B SACK1G SAE1 SAFB SAFB2 SAMD4B SAP130 SAP18 SAP30BP SAR1A SARNP SART1 SART3 SASS6 SAV1 SCAF1 SCAF11 SCAI SCFD1 SCIN SCLT1 SCML2 SCNM1 SCRIB SCYL1 SCYL2 SDCBP SDE2 SEC13 SEC16A SEC22B SEC23A SEC23B SEC23IP SEC24A SEC63 SECISBP2 SENP1 SENP2 SENP6 SEPHS1 SEPTIN10 SEPTIN11 SEPTIN5 SEPTIN6 SEPTIN7 SEPTIN8 SEPTIN9 SERBP1 SERPINB4 SERPINH1 SESTD1 SF1 SF3A1 SF3A2 SF3A3 SF3B1 SF3B2 SF3B3 SF3B4 SF3B5 SF3B6 SFPQ SFSWAP SFXN1 SGF29 SGO2 SH2D4A SH3D19 SH3GL1 SH3GL2 SH3GL3 SH3KBP1 SH3PXD2B SH3RF3 SHB SHC1 SHKBP1 SHOC2 SHROOM2 SHROOM3 SHTN1 SIPA1 SIPA1L2 SIPA1L3 SKA1 SKA2 SKA3 SKP1 SLAIN1 SLAIN2 SLC1A5 SLC25A1 SLC25A11 SLC25A13 SLC25A24 SLC25A3 SLC25A5 SLC25A6 SLC4A1AP SLIT2 SLITRK5 SLK SLTM SLU7 SLX9 SMAP1 SMAP2 SMARCA1 SMARCA4 SMARCA5 SMARCB1 SMARCC1 SMARCC2 SMARCD1 SMARCD2 SMARCE1 SMC1A SMC2 SMC3 SMCHD1 SMG5 SMG7 SMG8 SMG9 SMN1 SMNDC1 SNAP23 SNAP29 SNAP47 SNAPIN SNCA SND1 SNF8 SNRNP200 SNRNP35 SNRNP40 SNRNP48 SNRNP70 SNRPA SNRPA1 SNRPB SNRPB2 SNRPC SNRPD1 SNRPD2 SNRPD3 SNRPE SNRPF SNRPG SNTB2 SNU13 SNUPN SNW1 SNX1 SNX12 SNX18 SNX2 SNX3 SNX30 SNX4 SNX5 SNX6 SNX7 SNX9 SON SORBS1 SORBS2 SP2 SPAG1 SPAG7 SPART SPAST SPATA2 SPATA24 SPATA2L SPATS2 SPATS2L SPC24 SPC25 SPDL1 SPECC1 SPECC1L SPEN SPICE1 SPTAN1 SPTBN1 SPTY2D1 SQSTM1 SRA1 SRFBP1 SRGAP1 SRGAP2 SRM SRP14 SRP54 SRP68 SRP72 SRP9 SRPK1 SRPRA SRPRB SRRM1 SRRM2 SRSF1 SRSF10 SRSF11 SRSF3 SRSF6 SRSF7 SRSF9 SSB SSBP1 SSR4 SSRP1 SSX2IP ST13 ST7 STAMBP STAMBPL1 STAT1 STAT3 STAU1 STAU2 STEEP1 STIM1 STIM2 STIP1 STK10 STK26 STK3 STK38 STK4 STMN1 STRAP STRBP STRN STT3A STX5 STX8 STXBP1 STXBP3 STXBP4 SUB1 SUCLA2 SUFU SUGP1 SUGP2 SUGT1 SULT1A1 SUMO1 SUPT20H SUPT3H SURF4 SURF6 SUZ12 SVIL SWAP70 SYAP1 SYMPK SYNCRIP SYNJ1 SYNRG SYTL4 TAB1 TAB2 TAB3 TACC1 TACC2 TADA1 TADA2B TADA3 TAF10 TAF12 TAF15 TAF3 TAF4 TAF5 TAF5L TAF6 TAF6L TAF7 TAF8 TAF9 TAF9B TAGLN2 TALDO1 TANC1 TANK TAOK3 TARDBP TARS1 TASOR TBC1D10B TBC1D22B TBCB TBCE TBCEL TBK1 TBL1XR1 TBX1 TCEA1 TCERG1 TCF12 TCF20 TCHP TCOF1 TCP1 TDP2 TDRD3 TDRP TECR TEDC1 TES TEX10 TEX264 TEX9 TFAP2A TFCP2 TFDP1 TFIP11 THOC1 THOC2 THOC3 THOC5 THOC6 THOC7 THRAP3 TIAL1 TIMM23 TIMM50 TIPRL TJP1 TJP2 TK1 TKT TLK2 TLN1 TLN2 TMED10 TMEM11 TMEM126A TMEM201 TMEM214 TMEM97 TMOD1 TMOD2 TMOD3 TMPO TNIK TNPO1 TNPO3 TNRC18 TNRC6A TNRC6B TNRC6C TOB1 TOB2 TOLLIP TOM1L1 TOMM22 TOMM34 TOP1 TOP2B TOP3B TOR1AIP1 TOX4 TP53 TP53BP2 TPRN TPX2 TRA2A TRA2B TRAP1 TRAPPC3 TRAPPC5 TRIM24 TRIM25 TRIM26 TRIM27 TRIM28 TRIM37 TRIM9 TRIOBP TRIP11 TRIP12 TRIP13 TRIP4 TRIP6 TRIR TRMT10C TRMT112 TROAP TRPM3 TSFM TSG101 TSLIG3A TSLIG3B TSR1 TSTD2 TTC1 TTC13 TTC17 TTC31 TTC4 TTC9C TTF1 TTF2 TTK TUBA1A TUBA1B TUBA1C TUBB TUBB2B TUBB4B TUBB6 TUBG1 TUBGCP2 TUBGCP3 TUFM TUT4 TWF1 TWF2 TXLNA TXLNG TXN TXNDC9 TXNL1 TYMS U2AF1 U2AF2 U2SURP UACA UBA2 UBA52 UBAP1 UBAP2 UBAP2L UBE2I UBE2J1 UBE2M UBE2N UBE2Q1 UBE2S UBE2T UBN1 UBTF UBXN1 UBXN2B UBXN6 UBXN7 UEVLD UFD1 UFL1 UHRF1 UIMC1 UNC45A UNK UPF1 UPF3B UQCR10 UQCRC2 UQCRFS1 UQCRQ URI1 USP10 USP14 USP15 USP16 USP36 USP39 USP42 USP46 USP54 USP7 UTP14A UTP18 UTP3 VAPA VAPB VARS1 VASP VBP1 VCL VCP VCPIP1 VDAC1 VDAC2 VDAC3 VIM VIPAS39 VIRMA VPS28 VPS33A VPS33B VPS37A VPS37C VPS4B VRK1 VRK2 VTI1B WAC WAPL WARS1 WASF1 WASF2 WASHC5 WASL WBP11 WDHD1 WDR1 WDR33 WDR45 WDR48 WDR5 WDR54 WDR55 WDR70 WDR77 WDR82 WDR83 WIPF1 WIPF2 WIPF3 WIZ WRAP73 WTAP WWOX XAB2 XIAP XPO1 XPO5 XRN1 XRN2 YAP1 YARS1 YARS2 YBX1 YEATS4 YJU2 YLPM1 YTHDC2 YTHDF1 YTHDF2 YTHDF3 YWHAB YWHAE YWHAG YWHAH YWHAZ YY1 ZBED3 ZBTB12 ZBTB9 ZC2HC1A ZC3H11A ZC3H14 ZC3H15 ZC3H18 ZC3H4 ZC3HAV1 ZCCHC14 ZCCHC3 ZFP36L2 ZFR ZHX2 ZKSCAN4 ZMAT2 ZMYND8 ZNF106 ZNF121 ZNF136 ZNF148 ZNF174 ZNF207 ZNF24 ZNF273 ZNF281 ZNF30 ZNF317 ZNF318 ZNF326 ZNF33A ZNF384 ZNF512 ZNF512B ZNF598 ZNF608 ZNF609 ZNF622 ZNF629 ZNF638 ZNF644 ZNF703 ZNF711 ZNF8 ZNF830 ZNHIT3 ZRANB2 ZW10 ZYX

Column: 41388_2025_3512_MOESM3_ESM.xlsx-Final-Unnamed_1
Genes (2022): AAK1 AASDHPPT ABCD3 ABCE1 ABCF1 ABCF2 ABCF3 ABHD11 ABHD12 ABI1 ABLIM1 ABLIM3 ABRAXAS2 ACACA ACAD9 ACAT1 ACBD5 ACIN1 ACLY ACOT7 ACOT9 ACSL3 ACTG1 ACTL6A ACTN1 ACTN4 ACTR1A ACTR2 ACTR3 ACTR8 ADAR ADD1 ADNP ADSL AFAP1 AFDN AFG3L2 AFTPH AGFG1 AGK AGPS AHCTF1 AHCY AHDC1 AHNAK AHSA1 AIFM1 AIMP1 AIMP2 AKAP8 AKAP8L ALDH18A1 ALDH1B1 ALDOA AMOTL1 AMPD2 AMPD3 ANKHD1 ANKLE2 ANKRD17 ANKRD22 ANKRD28 ANLN ANXA1 ANXA11 ANXA3 ANXA4 ANXA5 ANXA7 AP1B1 AP1G1 AP1G2 AP1M2 AP1S1 AP2A1 AP2A2 AP2B1 AP2M1 AP3B1 AP3D1 AP3S2 AP4B1 API5 APOB APRT AQR ARCN1 ARF4 ARF5 ARF6 ARFGAP1 ARFGAP2 ARFIP2 ARHGAP1 ARHGAP10 ARHGAP12 ARHGAP21 ARHGAP23 ARHGAP29 ARHGAP35 ARHGEF1 ARHGEF16 ARHGEF2 ARHGEF5 ARHGEF7 ARID1A ARL1 ARL15 ARMC8 ARPC2 ARPC3 ASAP1 ASCC1 ASCC2 ASCC3 ASH2L ASPH ASS1 ASXL2 ATAD3A ATAD3B ATIC ATL2 ATL3 ATP1A1 ATP1B3 ATP2A2 ATP5F1A ATP5F1B ATP5F1C ATP5F1D ATP5MG ATP5PB ATP5PO ATP6V1H ATXN10 ATXN2 ATXN2L AUP1 AURKA AURKB AXIN1 B3GALT4 BABAM2 BAG2 BAG3 BAIAP2L1 BANF1 BAP1 BAZ1A BAZ1B BAZ2A BBX BCAP31 BCAR1 BCAR3 BCAS2 BCCIP BCL2L13 BCL9L BCLAF1 BEND3 BICRA BIN3 BIRC6 BLM BOP1 BPTF BRCA1 BRD4 BRD8 BRD9 BRIX1 BTF3 BUB1B BUB3 BUD13 BZW1 BZW2 C17orf75 C1QBP C1orf116 C1orf198 C1orf35 C6orf132 CABIN1 CACYBP CAD CALCOCO2 CALD1 CALR CAMK2G CAMSAP1 CAMSAP2 CAMSAP3 CAND1 CANX CAP1 CAPN1 CAPNS1 CAPRIN1 CAPZA1 CAPZA2 CAPZB CARD11 CARS1 CAT CAV1 CAVIN1 CBL CBX3 CBX8 CC2D1A CCAR1 CCAR2 CCDC120 CCDC47 CCDC6 CCNB1 CCNH CCNT1 CCT2 CCT3 CCT4 CCT5 CCT6A CCT7 CCT8 CD2AP CDC37 CDC42 CDC42EP1 CDC5L CDC73 CDH1 CDH3 CDK12 CDK2 CDK5RAP1 CDK9 CDKN2A CDKN2AIP CDV3 CDYL CEBPZ CELF1 CENPF CEP131 CEP170 CEP170B CEP350 CEP43 CEP85 CEP97 CFAP20 CFDP1 CFL1 CGAS CGN CHAMP1 CHCHD3 CHD1 CHD4 CHD7 CHD8 CHERP CHLSN CHMP1A CHMP2B CHMP4B CHMP5 CHORDC1 CHP1 CHTF18 CIC CIP2A CISD2 CKAP4 CKAP5 CLASP2 CLCC1 CLDND1 CLIC1 CLINT1 CLIP1 CLK3 CLPB CLPX CLTC CLUH CNDP2 CNN3 CNOT1 CNOT10 CNOT11 CNOT12 CNOT2 CNOT3 CNOT7 CNOT8 CNOT9 COBLL1 COIL COL17A1 COLGALT1 COPA COPB1 COPE COPG1 COPS2 COPZ1 COQ6 CORO1B CORO1C CORO7 COTL1 COXFA4 CPNE1 CPNE3 CPSF1 CPSF2 CPSF3 CPSF4 CPSF6 CPSF7 CPT1A CRKL CRNKL1 CRYBG2 CS CSDE1 CSE1L CSK CSNK2A2 CSPP1 CSTF2 CTBP1 CTBP2 CTNNA1 CTNNA2 CTNNB1 CTNND1 CTPS1 CTR9 CTSD CTTN CTTNBP2NL CTU2 CUL1 CUL4A CUL4B CUX1 CWC22 CYB5R1 CYB5R3 CYC1 CYRIB CYTH3 DAGLB DAP3 DAPK3 DARS1 DARS2 DBN1 DBNL DBT DCAF13 DCAKD DCP1A DCTN2 DCTN5 DCXR DDB1 DDOST DDX1 DDX17 DDX18 DDX20 DDX21 DDX23 DDX24 DDX27 DDX28 DDX31 DDX39A DDX41 DDX42 DDX46 DDX47 DDX49 DDX5 DDX50 DDX52 DDX54 DDX55 DDX56 DDX6 DEK DEPDC7 DERL1 DFFA DHCR24 DHX15 DHX29 DHX30 DHX36 DHX38 DHX9 DIAPH1 DIAPH3 DIDO1 DIMT1 DKC1 DLD DLG1 DLG5 DLST DMAP1 DNAAF5 DNAJA1 DNAJA2 DNAJA3 DNAJB1 DNAJB11 DNAJB12 DNAJB6 DNAJC10 DNAJC11 DNAJC13 DNAJC19 DNAJC7 DNM1L DNM2 DNMBP DNTTIP1 DNTTIP2 DOCK7 DPF2 DPM1 DPY30 DPYSL2 DRG1 DRG2 DSG2 DSP DST DSTN DTX3L DTYMK DVL3 DYNC1H1 DYNC1LI1 DYNC1LI2 EARS2 EBNA1BP2 ECT2 EDC3 EDC4 EEA1 EEF1A2 EEF1D EEF1G EEF2 EFHD2 EFR3A EFTUD2 EGFR EHBP1 EHD2 EHD4 EHMT1 EHMT2 EIF2A EIF2AK2 EIF2B1 EIF2B2 EIF2B3 EIF2B4 EIF2S1 EIF2S2 EIF3A EIF3B EIF3D EIF3E EIF3F EIF3G EIF3I EIF3J EIF3L EIF3M EIF4A1 EIF4A2 EIF4A3 EIF4B EIF4E EIF4E2 EIF4ENIF1 EIF4G1 EIF4G2 EIF4G3 EIF5 EIF5A EIF5B EIF6 ELAVL1 ELOA ELOB ELOC EMC1 EMC3 EMD ENAH ENO1 EP400 EPB41 EPB41L2 EPCAM EPHA2 EPN2 EPPK1 EPRS1 EPS15 EPS8 EPS8L2 ERBIN ERC1 ERCC6L ERGIC3 ERH ERLIN1 ERLIN2 ESRP1 ESRP2 ESS2 ESYT1 ESYT2 ETF1 ETFA ETFB EVPL EWSR1 EXOC3 EXOC4 EXOC5 EXOSC10 EXOSC2 EXOSC3 EXOSC4 EXOSC5 EXOSC7 EXOSC8 EYA3 EZR FAF2 FAM114A2 FAM120A FAM50A FAM91A1 FANCI FAR1 FARSA FARSB FASN FASTKD4 FASTKD5 FAU FBL FBXL18 FBXO45 FEN1 FGD4 FH FHL2 FHOD1 FIP1L1 FKBP15 FKBP4 FLII FLNA FLNB FLOT1 FLOT2 FNBP1L FNDC3B FOSL1 FOXK1 FRG1 FSCN1 FTH1 FTL FTSJ3 FUBP1 FUBP3 FUS FXR1 G3BP1 G3BP2 G6PD GAK GANAB GAPDH GAPVD1 GAR1 GART GATAD2A GATAD2B GBF1 GCLM GCN1 GDI2 GEMIN4 GEMIN5 GEMIN6 GFM1 GFPT1 GFUS GGA1 GIGYF2 GIPC1 GIT1 GLE1 GLMN GLO1 GLS GLYR1 GMEB1 GMPS GNA13 GNAS GNE GNL2 GNL3 GNL3L GOLGA2 GOLGA3 GOLGA4 GOLGA5 GOSR1 GOT2 GPATCH1 GPATCH4 GPATCH8 GPC1 GPHN GPI GPKOW GPS2 GRHL2 GRPEL1 GRSF1 GRWD1 GSE1 GSPT1 GSR GSTK1 GSTP1 GTF2A2 GTF2F1 GTF2F2 GTF2H1 GTF2H4 GTF2I GTF3C4 GTF3C5 GTPBP10 GTPBP4 H1-0 H1-10 H1-2 H1-3 H1-4 H1-5 H1-6 H3-7 H3C15 H4C1 HACD3 HACL2 HADHB HARS1 HARS2 HAT1 HAUS5 HAX1 HCFC1 HDAC1 HDAC2 HDAC3 HDGF HDHD5 HDLBP HEATR1 HEATR3 HECTD1 HELLS HGS HIP1R HIRA HJURP HK1 HLTF HMCES HMG20A HMGXB4 HNRNPA0 HNRNPA2B1 HNRNPA3 HNRNPAB HNRNPD HNRNPDL HNRNPF HNRNPH1 HNRNPH2 HNRNPH3 HNRNPK HNRNPL HNRNPM HNRNPR HNRNPU HNRNPUL1 HP1BP3 HSD17B10 HSD17B12 HSD17B4 HSDL2 HSP90AA1 HSP90AB1 HSP90B1 HSPA1A HSPA4 HSPA5 HSPA8 HSPA9 HSPB1 HSPD1 HSPE1 HSPE1-MOB4 HSPH1 HTATIP2 HUWE1 HYCC1 HYOU1 IARS1 IARS2 ICA1 ICE2 IDH2 IDH3A IDH3B IGBP1 IGF2BP2 IGF2BP3 IGF2R IK ILF2 ILF3 ILK IMMT INCENP INTS1 INTS10 INTS12 INTS13 INTS14 INTS3 INTS4 INTS6 INTS7 IPO11 IPO4 IPO5 IPO7 IPO8 IPO9 IQGAP1 IQGAP3 IRF2BPL IST1 ITCH ITGA2 ITGA3 ITGA6 ITGB1 ITGB4 ITPA ITPR3 ITPRID2 ITSN2 IWS1 JCAD JMJD1C JUNB JUP KANK2 KARS1 KAT5 KCTD3 KDM1A KDM1B KDM2A KDM3B KDM5A KEAP1 KHDRBS1 KHSRP KIAA1191 KIAA1217 KIAA1671 KIF11 KIF14 KIF22 KIF23 KIF2A KIF2C KIF4A KIF5B KIFC3 KIN KLC1 KLC2 KLHL7 KMT2A KMT2D KNOP1 KPNA1 KPNA2 KPNA3 KPNA6 KPNB1 KRT18 KRT2 KTN1 KYAT3 LAD1 LAMTOR1 LARP1 LARP1B LARP4 LARP4B LARP7 LARS1 LAS1L LASP1 LBR LDHA LEMD3 LENG8 LEO1 LGALS3BP LIG4 LIMA1 LIMCH1 LIMD1 LIN54 LIN9 LIPA LLPH LMNA LMO7 LNPEP LONP1 LPCAT1 LPP LRBA LRCH1 LRCH3 LRIF1 LRPPRC LRRC40 LRRC47 LRRC59 LRRFIP1 LSG1 LSM1 LSM12 LSM2 LSM3 LSR LTN1 LUZP1 LYAR LYN LYPLA2 LZTS2 MACF1 MACROH2A1 MADD MAEA MAGEA1 MAGEB2 MAGED2 MAGI3 MAGOHB MAP2K1 MAP2K2 MAP2K7 MAP4 MAP7 MAP7D1 MAPRE1 MARK2 MASTL MAT2A MATR3 MAVS MB21D2 MBD3 MBNL1 MBOAT7 MCCC1 MCCC2 MCM2 MCM3 MCM3AP MCM4 MCM5 MCM6 MCM7 MCRIP1 MCU MDH2 MDN1 MED1 MED11 MED14 MED15 MED17 MED18 MED19 MED20 MED22 MED23 MED26 MED27 MED30 MED31 MED4 MED6 MED8 MEPCE MFF MGA MIA3 MIB1 MICAL3 MICALL2 MIDEAS MIOS MISP MKI67 MLH1 MMS19 MNAT1 MON2 MOV10 MPRIP MRE11 MRI1 MRPL14 MRPL15 MRPL23 MRPL38 MRPL47 MRPS12 MRPS18B MRPS2 MRPS21 MRPS22 MRPS23 MRPS25 MRPS26 MRPS27 MRPS28 MRPS31 MRPS34 MRPS35 MRPS5 MRPS9 MRTFB MRTO4 MSH2 MSH3 MSH6 MSL2 MT-CO2 MTA1 MTA2 MTA3 MTCL2 MTDH MTFR1 MTHFD1 MTHFD1L MTPAP MTREX MTSS2 MTX1 MVP MYBBP1A MYH14 MYH9 MYO18A MYO1B MYO1C MYO1D MYO1E MYO6 MYOF NAA10 NAA15 NAB1 NAB2 NACA NACC1 NAMPT NAP1L1 NAP1L4 NAT10 NAV2 NBAS NBN NCAPD2 NCAPG NCAPH NCBP1 NCBP2AS2 NCBP3 NCEH1 NCK1 NCKAP1 NCLN NCOA3 NCOA4 NCOR1 NCOR2 NDUFA10 NDUFA13 NDUFA9 NDUFAF6 NDUFS1 NDUFS2 NDUFS3 NDUFV2 NEBL NECTIN2 NELFA NELFB NELFE NF2 NFAT5 NFIC NFIX NFRKB NHP2 NHS NHSL3 NIBAN2 NIP7 NIPBL NIPSNAP1 NKRF NLRP2 NME1 NOB1 NOC2L NOC3L NOC4L NOL6 NOLC1 NOM1 NONO NOP10 NOP14 NOP2 NOP56 NOP58 NOSTRIN NOTCH1 NOTCH2 NOTCH3 NPEPPS NPM1 NPM3 NRBP1 NSA2 NSDHL NSF NSFL1C NSUN2 NSUN5 NT5C2 NUBP2 NUCLEOLIN NUDC NUDT21 NUDT5 NUFIP2 NUMA1 NUMB NUP107 NUP133 NUP153 NUP160 NUP188 NUP205 NUP214 NUP35 NUP42 NUP43 NUP50 NUP54 NUP58 NUP62 NUP85 NUP88 NUP93 NUP98 NXF1 OAT OCLN OFD1 OGT OLA1 OPA1 ORC2 ORC3 ORC5 OSBPL3 OSBPL8 OSTC OTUD4 OXSR1 P4HA2 P4HB PA2G4 PABPC4 PABPN1 PACS1 PAF1 PAICS PAK1IP1 PAK2 PALLD PALM2AKAP2 PALS1 PANK4 PARD3 PARK7 PARP1 PARVA PATJ PATL1 PAXBP1 PC PCBP1 PCBP2 PCF11 PCGF6 PCID2 PCM1 PCNA PCNP PCYT1A PDAP1 PDCD11 PDCD6IP PDHB PDIA3 PDIA4 PDIA5 PDIA6 PDLIM1 PDLIM5 PDLIM7 PDS5A PDS5B PDXDC1 PDZD11 PEAK1 PELO PELP1 PES1 PEX13 PEX14 PFDN1 PFDN2 PFDN4 PFDN5 PFDN6 PFKM PFKP PFN1 PGAM5 PGD PGK1 PHACTR4 PHAX PHB1 PHB2 PHF14 PHF3 PHGDH PHLDB2 PI4K2A PI4KA PIBF1 PICALM PIH1D1 PIK3C2A PKM PKN1 PKN2 PKP2 PKP3 PKP4 PLCB3 PLEC PLEKHA5 PLEKHA7 PLEKHG3 PLIN3 PLK1 PLOD1 PLOD3 PLS1 PLS3 PML PMS1 PNKD PNN PNO1 PNPLA6 POGZ POLA2 POLD1 POLD2 POLDIP2 POLR1A POLR1B POLR1C POLR1E POLR1F POLR1G POLR2A POLR2B POLR2C POLR2E POLR2H POLR2K POLR2L POLR3C POLR3F POP1 PPAT PPFIA1 PPFIBP1 PPHLN1 PPIA PPIB PPIH PPIL1 PPIL4 PPL PPME1 PPP1CA PPP1CB PPP1CC PPP1R10 PPP1R12A PPP1R12C PPP1R13L PPP1R15B PPP1R18 PPP1R9A PPP1R9B PPP2R1A PPP2R3A PPP3CA PPP4R3A PPP4R3B PPP6C PPP6R1 PPP6R2 PPP6R3 PPT1 PRAG1 PRCC PRDM16 PRDX1 PRDX3 PRDX4 PRDX5 PRDX6 PRIM1 PRIM2 PRKAA1 PRKAG1 PRKCI PRKD2 PRKD3 PRKDC PRMT3 PRMT5 PRORP PRP4K PRPF19 PRPF3 PRPF31 PRPF4 PRPF40A PRPF6 PRPF8 PRR11 PRR12 PRRC2A PRRC2B PRRC2C PSMA1 PSMA3 PSMA4 PSMA5 PSMA6 PSMA7 PSMB1 PSMB2 PSMB3 PSMB4 PSMB5 PSMB6 PSMC1 PSMC2 PSMC3 PSMC4 PSMC5 PSMC6 PSMD1 PSMD11 PSMD12 PSMD13 PSMD14 PSMD2 PSMD3 PSMD5 PSMD6 PSMD7 PSME1 PSME3 PSME3IP1 PSPC1 PTAR1 PTBP1 PTBP3 PTCD3 PTMA PTPMT1 PTPN1 PTPN11 PUF60 PUM1 PUM2 PURA PUS1 PXN PYCR1 PYCR2 PYCR3 PYGB PYM1 QSER1 RAB10 RAB11FIP1 RAB11FIP5 RAB18 RAB1A RAB21 RAB27A RAB3D RAB3GAP2 RAB5C RAB7A RABL3 RABL6 RACGAP1 RACK1 RAD21 RAD50 RAE1 RAI1 RAI14 RALY RAN RANBP1 RANBP2 RANGAP1 RAP1GAP RARS1 RARS2 RASAL2 RASSF7 RAVER1 RBBP4 RBBP5 RBM10 RBM12 RBM14 RBM15 RBM17 RBM22 RBM25 RBM26 RBM27 RBM28 RBM33 RBM39 RBM47 RBM6 RBMS2 RCC1 RDH11 RDH14 RDX REPS1 RER1 REXO4 RFC1 RFC2 RFC3 RFC4 RFC5 RHEB RHOG RHOT2 RHPN2 RIC8A RIF1 RING1 RINT1 RIOK1 RIOX1 RIOX2 RIPOR1 RNF169 RNF214 RNF40 RPA3 RPAP2 RPAP3 RPF2 RPL10 RPL10A RPL11 RPL13 RPL14 RPL15 RPL17 RPL18 RPL18A RPL19 RPL21 RPL22 RPL23 RPL23A RPL24 RPL27 RPL27A RPL28 RPL29 RPL3 RPL30 RPL31 RPL32 RPL34 RPL35 RPL35A RPL36 RPL36AL RPL37 RPL37A RPL38 RPL4 RPL5 RPL6 RPL7 RPL7A RPL8 RPL9 RPLP2 RPN1 RPN2 RPP30 RPP38 RPP40 RPRD1B RPRD2 RPS11 RPS12 RPS13 RPS14 RPS15 RPS15A RPS16 RPS18 RPS19 RPS2 RPS20 RPS23 RPS24 RPS25 RPS27 RPS3 RPS3A RPS4X RPS5 RPS6 RPS6KA1 RPS6KA4 RPS7 RPS8 RPS9 RPSA RRBP1 RREB1 RRP12 RRP1B RRP7A RRP8 RRS1 RSL1D1 RSL24D1 RSU1 RTCA RTCB RTF1 RTN4 RTRAF RUFY1 RUSC2 RUVBL1 RUVBL2 S100A10 S100A11 S100A8 SACK1B SACK1F SACK1G SACK1H SAE1 SAMHD1 SAMM50 SAP130 SART1 SART3 SASS6 SCAF11 SCAF8 SCCPDH SCFD1 SCFD2 SCLT1 SCP2 SCRIB SCYL1 SCYL2 SDAD1 SDCBP SEC11A SEC13 SEC16A SEC22B SEC23A SEC23B SEC23IP SEC24A SEC24B SEC24C SEC31A SEC61A1 SEC61B SEC62 SEC63 SEPTIN10 SEPTIN11 SEPTIN6 SEPTIN7 SEPTIN8 SEPTIN9 SERBP1 SERPINB5 SERPINH1 SETD1A SF1 SF3A1 SF3A2 SF3A3 SF3B1 SF3B2 SF3B3 SF3B4 SF3B5 SF3B6 SFN SFPQ SFSWAP SFXN1 SFXN3 SH2D4A SH3BP4 SH3D19 SH3GLB1 SH3KBP1 SHANK2 SHC1 SHCBP1 SHKBP1 SHMT2 SHROOM3 SHTN1 SIN3A SIPA1L1 SKIC3 SKP1 SLAIN2 SLC1A5 SLC25A1 SLC25A11 SLC25A12 SLC25A13 SLC25A15 SLC25A22 SLC25A24 SLC25A3 SLC25A5 SLC2A1 SLC3A2 SLC4A1AP SLC7A5 SLIRP SLK SLX9 SMAP2 SMARCA4 SMARCA5 SMARCB1 SMARCC1 SMARCC2 SMARCD1 SMARCD2 SMARCE1 SMC1A SMC2 SMC3 SMC4 SMG7 SMN1 SMPD4 SMTN SNAP29 SND1 SNRNP200 SNRNP40 SNRNP70 SNRPA SNRPA1 SNRPB2 SNRPD1 SNRPD2 SNRPD3 SNRPE SNRPF SNU13 SNW1 SNX1 SNX2 SNX3 SNX5 SNX6 SNX8 SNX9 SON SPAG1 SPAG5 SPAG9 SPATS2L SPCS2 SPECC1 SPRYD3 SPTAN1 SPTBN1 SPTLC1 SPTY2D1 SQOR SQSTM1 SRBD1 SRGAP2 SRM SRP14 SRP54 SRP68 SRP72 SRPK1 SRPRA SRPRB SRRM1 SRRM2 SRRT SRSF1 SRSF3 SRSF6 SSB SSBP1 SSR4 SSRP1 STAM STAMBPL1 STAT3 STAU1 STAU2 STEAP3 STIM1 STIM2 STIP1 STK3 STOML2 STRAP STRBP STRN STRN3 STRN4 STT3A STX18 STX5 STXBP3 SUB1 SUCLA2 SUCLG1 SUGP1 SUGP2 SUGT1 SUMO1 SUN2 SUPT16H SURF4 SURF6 SVIL SYAP1 SYMPK SYNCRIP SYNRG SYT7 SYTL4 TAB1 TAB2 TACC2 TACSTD2 TADA1 TAF10 TAF12 TAF15 TAF3 TAF4 TAF5 TAF6 TAF6L TAF8 TAGLN2 TALDO1 TANK TAOK3 TARDBP TARS1 TARS2 TASOR2 TAX1BP1 TBC1D10B TBC1D15 TBC1D5 TBL1XR1 TCERG1 TCF12 TCF20 TCOF1 TCP1 TDP2 TECR TELO2 TES TEX10 TEX2 TFAP2C TFB1M TFB2M TFG TFIP11 TFRC TGM2 THOC2 THOC3 THOC6 THRAP3 TIMM44 TIMM50 TIMMDC1 TJP1 TJP2 TJP3 TKT TLK2 TLN1 TM9SF3 TMCO1 TMED10 TMED5 TMEM11 TMEM201 TMEM214 TMEM33 TMEM43 TMF1 TMOD3 TMPO TNK1 TNPO1 TNPO3 TNRC6A TNRC6B TNS4 TOMM20 TOMM22 TOMM40 TOP1 TOP2A TOP3B TOR1AIP1 TOR4A TOX4 TP53BP2 TPD52L2 TPI1 TPR TPRN TPX2 TRA2B TRAP1 TRIM24 TRIM25 TRIM28 TRIM29 TRIM33 TRIOBP TRIP12 TRIP13 TRIP4 TRIP6 TRIR TRMT10C TRMT112 TRMT2A TRMT5 TRMT6 TRNT1 TSFM TSG101 TSLIG3A TSLIG3B TTC13 TTC17 TTC4 TTC7A TTC9C TTF1 TTF2 TTI1 TTK TUBA1B TUBA1C TUBA4A TUBB TUBB3 TUBB4B TUBB6 TUBGCP2 TUBGCP3 TUFM TUT7 TWF1 TWF2 TXLNA TXLNG TXN TXNL1 U2AF2 U2SURP UACA UAP1L1 UBA2 UBAC2 UBAP2 UBAP2L UBE2I UBE2S UBN1 UBN2 UBR4 UBR5 UBTF UCHL5 UEVLD UFL1 UGDH UMPS UNC13D UNC45A UPF1 UQCR10 UQCRC1 UQCRC2 UQCRFS1 UQCRQ USE1 USO1 USP10 USP15 USP28 USP34 USP5 USP6NL USP7 UTP14A UTP20 UTP3 VAMP8 VAPB VARS1 VASP VAV2 VBP1 VCL VCP VCPIP1 VDAC1 VDAC2 VDAC3 VEZT VGLL1 VIPAS39 VIRMA VPS13C VPS28 VPS33A VPS33B VPS35 VPS37A VPS45 VPS4B VPS51 VPS53 VRK1 VRK2 WAPL WARS1 WASF2 WASL WBP11 WDHD1 WDR12 WDR33 WDR5 WDR77 WDR82 WDR83 WIPF2 WIZ WNK1 WRNIP1 XAB2 XPO1 XPO5 XPO7 XPOT XRCC5 XRCC6 XRN2 YAP1 YARS1 YARS2 YEATS2 YLPM1 YME1L1 YTHDF2 YTHDF3 YWHAB YWHAE YWHAH YWHAZ ZBTB21 ZC3H11A ZC3H14 ZC3H15 ZC3HAV1 ZCCHC3 ZCCHC8 ZFP91 ZFR ZMYND8 ZNF106 ZNF148 ZNF185 ZNF207 ZNF217 ZNF281 ZNF326 ZNF598 ZNF609 ZNF622 ZNF629 ZNF638 ZNF644 ZNF687 ZNF761 ZNHIT6 ZW10 ZYX
